Source: Rummagene, which extracts columns of genes from supplementary tables. Genes are given as human symbols even where the study used another organism, and not in the table's order.

Genes (14): ELP4, ELP2, GTPBP3, TRMT61B, TRIT1, FTSJ1, TRMT1, ELP1, ADAT3, NSUN2, ELP3, MTO1, PUS3, CDKAL1
Column: ijms-19-03738.nxml--tRNA_ModEnz
Caption: gene (an Elongator complex subunit) have been linked to familial dysautonomia (FD) (Figure 3; **Table 1**)  List of tRNA ModEnz, tRNA modifications, and tRNA deregulations associated with neurological and metabolic disordersIKBKAP(ELP1)ELP2ELP3ELP4FTSJ1TRMT1NSUN2TRMT10A (RG9MTD2)PUS3ADAT3CDKAL1TRMT61BMTO1GTPBP3TRIT1

Paper: PMC6321623
